Paper: PMC10808239 (part 8 of 8)
Gene lists read by software from the paper's tables and supplementary files (Rummagene). Names were converted to human gene symbols, whatever the organism studied; row order is not kept.

Column: 42003_2024_5790_MOESM7_ESM.xlsx-5_Med_L80_specific_markers-gene
Genes (996): GPR108, MGAT4B, RILPL2, CRYAB, SERTAD1, DEPP1, SMIM10, COMMD8, CD9, WTAP, TMEM147, TMED9, MXRA8, ISG20, POLR2J, MXRA7, RPL6, MYLK, H2AZ1, CCN1, B2M, SNRPG, ARPC2, CILP2, CHMP4B, RPL18, MRPL27, UBE2I, FRZB, OCIAD2, DCAF13, GCNT1, NDUFAF2, TMCO1, MT-ND2, UQCRFS1, EIF5, COX17, RPS15, TSPAN31, COL11A1, PTGS2, FOS, NUDC, CEBPD, BAG3, PSMB6, MRPL20, SNRPF, NME4, TERF2IP, GHITM, ZFAND5, SPAG4, ATP5MJ, EBPL, NME1, TSC22D1, POMP, CCNI, CIB1, CXCL14, CDK2AP2, TMBIM6, HES1, MYC, RAD23A, FHL1, SH3BGRL, BHLHE41, ADORA2B, AEBP1, SELENOK, PID1, HNRNPA3, COX5A, ADM, COL9A1, PMEPA1, HSPA9, LRRC75A, ATP1B1, MCFD2, S100A1, RPS27A, ACTR10, SYNGR2, CCN2, LAMTOR1, XPOT, DYNLT3, APMAP, PTTG1IP, POLR1D, TGFBI, POLR2H, MMP2, DNAJC19, MIEN1, PFN2, BTG3, RPL10A, HEBP2, SMIM5, MT-ATP6, PHAX, ZSWIM7, BHLHE40, EIF4A2, FKBP9, PRPF38B, ALKBH7, MIMS1, SRSF3, CKAP4, SRSF7, PARL, MTHFS, HINT1, CYTL1, SERP1, JTB, RPL37, MT-ND4, RPS28, P4HA1, ANXA2, PNO1, KLF4, MESD, PCSK1N, RFTN2, S100A13, DNAJB9, UBE2M, SMC3, EIF6, TOMM7, NFKBIA, TMEM258, FXYD5, MRPL54, AURKAIP1, PNKD, PA2G4, SNRPB, TIMP3, EAPP, PENK, CRTAP, EMP3, GFOD1, PLOD2, ACAP2, H1-2, RFK, RP9, MICOS10, PHLDA3, MRPS7, UQCRH, DAD1, CEBPZOS, PPP1R14B, SNRPD1, AP2M1, JPT1, CDK2AP1, VIT, PSMC5, DARS1, SSB, APRT, H2AJ, KRTCAP2, APLP2, GPX3, SNX6, BAG1, CALR, CCT7, BSG, SUMO3, ZCRB1, PSAP, ALDOC, HLA-C, GET3, SWI5, PNRC1, NFE2L1, CALM3, NUCLEOLIN, NRP2, ENO1, TIPARP, RPL11, TTC1, SNRPN, TMSB4X, MATN1, MCRIP2, COMMD2, NDUFB5, TUBB2A, TAGLN2, ARPC1A, TMEM9, MT-CO2, SRP68, NUPR1, OSBPL8, SQSTM1, SLC25A5, PSMB4, BTG2, GLT8D2, UFC1, FKBP8, RNF187, RPS18, TUBA1A, MT-ND5, MRPL33, ARHGDIA, ANXA1, PHPT1, MRPS23, C1QTNF3, TMED2, NDUFB7, LSM12, VBP1, RPL4, GUK1, RNF7, PDCD5, RBM22, MYDGF, CDV3, CMPK1, PIGP, PKM, ST3GAL4, OSTC, HNRNPUL1, RPS19BP1, RAC1, RPS7, SSU72, TAF7, C9orf78, MAGED1, SRI, CHID1, SDC2, MAP1LC3B, SSBP1, PSMD7, SEPHS2, PUF60, PSMC2, SRP9, NARS1, PDIA6, NDUFA5, PPIB, BAALC, DDIT3, TSPAN6, ERP29, EIF1AX, SELENOT, SH3BGR, AP2S1, VDAC2, LRRC59, COX14, DDX39A, GNAI2, KLF9, NDUFS4, PRDX4, MORF4L1, OPTN, NUTF2, TFPT, CAPN6, RGCC, UQCRB, ENO2, LAMTOR5, TAF10, PGRMC1, MT-CO3, CCPG1, MT1A, HNRNPK, PSMD6, XBP1, MT-ND1, HNRNPA1, MED10, RNF130, DPY30, COPRS, FGFBP2, RPL23A, GPX4, ALKBH5, MGP, DRAP1, METTL26, SRRM1, CIRSR, ATP6V0B, TOMM20, MATN3, PPP1R1B, ACTN4, CITED4, CNMD, ARF4, FABP5, RNF181, CDC26, LDHA, SPINT2, GNAS, FUNDC2, ACTB, ZPR1, ENHO, MPHOSPH10, ZFYVE21, PSMC4, H1-0, BZW1, ATP5PO, MT1M, S100A6, SESN1, EPYC, SSR3, COPS6, PSMD12, UBB, ATF3, MGST3, COMMD6, ARF1, ODC1, EIF4H, PSMA1, SNF8, FXYD6, SLC39A1, UBE2D2, ERO1A, HMGB1, TMX4, PHLDA2, ADIRF, TENT5A, ANGPTL4, TMEM9B, C11orf58, BEX3, NAP1L1, KRR1, ACTG1, SELENOM, TAPBP, NFIL3, SLC25A3, SLC40A1, PSMB3, TXNL1, PDAP1, PSMA2, PDIA4, MRFAP1, MRPL9, KHDRBS1, WBP2, HNRNPC, SNAPC1, CDK4, ERLEC1, RPLP0, POLR2K, RPL13A, H1-10, RPS14, CLINT1, ATP5MC1, SLC27A2, NFIC, CCT8, PRDX3, THAP7, ATRAID, HS3ST3B1, MAGED2, HSPA1B, CTSD, GADD45B, SERPINE2, VAMP3, DCLK1, GAR1, PSMD9, NDUFAB1, HMGB2, LSM3, FGFR1OP2, MRPL57, COL9A2, HMGN2, ZNHIT3, FIBIN, PRDX2, EBAG9, CTSL, TYMP, CHAD, CENPV, PSMA7, PTRHD1, VEGFB, CCDC59, CAV1, ATP6V1E1, TLE5, TBCA, MT1X, SAP18, PFKP, PINK1, CLTA, SPART, COX7A1, PSMD11, METTL5, C19orf53, GSTP1, AGT, ATP6V0E1, NUCKS1, MMP24OS, GCSH, SCAND1, TIMP1, CYCS, MRPS26, MALSU1, CCT5, LOX, FOXA3, ATXN7L3B, GRINA, C1D, S100B, MATN4, SNORC, RPS17, PIK3R1, PSMA4, BECN1, TRIR, ARL4A, UBE2K, RBX1, ACBD3, TBCB, YWHAE, EXOSC7, TMEM179B, SIVA1, CLIC1, PDPN, TNFRSF12A, ECRG4, RTF2, MRPS18B, RAB34, SNU13, PSMC1, SELENOS, HEXIM1, ARL2, SET, SNRPA1, NDUFA11, SF3B6, TIMMDC1, ICAM1, TIFA, PFDN2, STOML2, AOPEP, MAF, SF3A3, PARK7, UFD1, EIF1B, HNRNPH3, TUBB2B, TMX1, RHEB, SSR2, FXYD3, ATF4, ALYREF, EIF5A, RPS24, ST13, FSTL3, BLVRB, ZFP36L2, UQCR11, DNAJC8, TCEA1, RPS19, CALM1, PPIG, FKBP5, RPS9, THRAP3, PMP22, HLA-B, POLR2L, SEM1, PSMD13, PSMA3, HAPLN1, ITM2B, SSTR2, PRELID1, NDUFB2, RACK1, RNF145, SNRPB2, NDUFS6, NSMCE3, DSTN, SLC25A37, H4C3, RPSA, PRRX1, TXNIP, CANX, CFAP36, MXI1, COXFA4L2, OSTF1, WFDC1, MT1E, RNH1, BNIP3L, MRPS15, FN1, HMOX1, CD99, RHOB, SUPT4H1, INSIG2, SPOCK1, PDCD6, EIF3I, BANF1, BTG1, GPRC5C, COMT, IK, ID1, SEC11A, CA2, MRPL41, YBX1, PRPSAP1, CYSTM1, UTP18, SLC3A2, P4HB, ADPRS, GDF10, EIF4EBP1, PRSS23, UBE2E1, PNRC2, MRPL52, SNAI2, MYL6, ANXA7, VKORC1, NDUFAF3, SKP1, C1QL1, GDF15, CEBPG, SP100, CITED2, TIMP4, CSGALNACT1, RPL39, PPIC, LSP1, BBLN, SLC25A6, NDUFS5, TUBB4B, SOX9, EIF2S2, HSP90B1, RPL10, OCIAD1, TMEM100, MT-ND4L, ISCU, TSR2, CHMP2A, SEC61G, THOC7, YIF1A, BNIP3, SSR4, TACSTD2, NR1H2, YWHAB, RPL7A, HSBP1, TPM2, KRT10, PPM1G, COL10A1, MRPL17, MDH1, HSPB8, SOCS3, UBE2V2, RBIS, PPP1CB, ITM2A, EFHD1, SMIM7, FXYD1, PCNP, RTL8A, KDELR3, UBC, RHOC, MAGOH, PFN1, MTDH, PSMD3, PEBP1, KDELR2, RANBP1, PDK4, PGK1, BGN, FIS1, RPS27L, PSMB1, LAMP1, CHMP2B, CIAO2B, CDC42, CIRBP, FMOD, AP3S1, COPS3, TPM3, SOD2, TMEM11, TRMT112, COL2A1, WASHC3, MRPL34, IL17B, WNT4, PYURF, ACAN, NDUFB9, EEF1A1, PCOLCE, SELENOH, NDUFB4, COL9A3, RCN1, ARL1, TMEM59, COPZ2, HSPA5, RPL35A, M6PR, LAMA4, SRSF9, CCND1, NDUFB6, RAB1A, GEM, STRAP, VAPA, GADD45GIP1, GTF2A2, CHPT1, METAP2, GNPDA2, SLC14A1, VDAC1, SNRPE, RAB7A, SERF2, HILPDA, ZC3H15, RPS2, PFDN4, ANXA5, GADD45A, MRPL49, PSME1, PSMD4, SORD, TMED4, MRPS21, PGAM1, ARL6IP5, EIF3E, SBDS, HSPB1, HNRNPD, IFITM3, BRI3, RPL27A, HMGN1, PRKRA, TUBA1C, MIF, IL1R1, GSTO1, PPT1, SERPINA1, ATP5MC3, EBNA1BP2, ANGPTL2, IER3IP1, RAN, CHADL, MT1G, MCRIP1, ACP1, CSTB, USP1, TRIAP1, PHB1, SARAF, RHOA, NOP10, ARL4C, LAMP2, NDUFC1, AIMP1, DTD1, NSFL1C, ARPC4, MRPL32, REXO2, GASK1A, MDM2, MIA, EMC7, MRPL22, CD24, NIFK, MYL12A, LAPTM4A, RSL24D1, POLR2I, WDR83OS, ATP5ME, BLOC1S2, CLDND1, ATP5F1B, BAX, ECHS1, RSL1D1, CPQ, RRM2B, APOD, MT1F, IGFBP3, CTSA, CBX1, VPS29, WDR45B, SMIM26, EEF1D, DUSP1, NDUFA1, H3-3B, GNPDA1, LIX1, RAB5IF, SDC4, ELOC, LGALS3, DUSP14, CHRDL2, NDUFB8, ID3, ATP6AP2, UBE2B, PBX3, BUD31, EEF2, TUBA1B, FTL, C1orf122, LAGE3, HLA-A, NRN1, DGUOK, RPL41, CNPY2, RPL18A, ATP5MC2, ANAPC11, NAE1, NSA2, ENSA, DBI, CSDE1, ARPC5, EIF3K, GNG5, COPS9, SOD1, DPM3, OAZ1, MT-CYB, BCCIP, SRP14, ATP5F1E, IGFBP7, TSPAN3, PSMD8, RPL29, RHOD, PHB2, FAM13A, HSPA6, RPRM, TSC22D3, FAM162A, VIM, ADH5, HSPA1A, TUFM, CNBP, ZNF706, TMEM106C, C12orf57, MACROD1, NHP2, LARP6, RAB5C, AARS1, TXN, MYL12B, PCOLCE2, PSME2, C1S, MT2A, ARLN, ECH1, ATP5MK, RCN2, PRDX1, KLF10, PSMG1, GALE, YIPF5, MICOS13, PPIF, COMP, ARRDC3, DYNLL1, SCRG1, PSMB7, MRPL21, TOMM40, TALDO1, TPI1, CDKN2A, OST4, TRAPPC4, MRPS18C, PSMB2, SSPN, MORF4L2, PAIP2, PCBP1, VEGFA, UQCC3, CHST11, UXT, ATP6V1G1, MRPL40, TMEM14C, IMP3, CALM2, TNFAIP2, PTMA, PRMT1, EEF1B2, NDUFA6, SF3B5, MT-CO1, CTHRC1, CHMP5, PRDX5, HAX1, GLRX5, SEC62, HACD2, SRSF5, PTRH2, LSM7, TMEM205, ANP32A, RTRAF, KIAA0040, CCDC124, ETFB, COL12A1, NDRG2, ZMAT2, SLIRP, NDUFV2, NDUFA8, SYF2, COPE, ERH, ZFP36, CAMLG, RBM8A, HPRT1, MRTO4, EIF1, NDUFB10, PSMA5, NINJ1, FLOT1, MARCKSL1, CPNE3, ERGIC3, PDIA3, CYC1, ITM2C, CBR1, NPC2, RPN2, CTXND1, MEST, ADRM1, MTPN, NT5C3A, DCN, NNMT, SMDT1, CFL1, RPL7L1, REX1BD, HCFC1R1, CNIH4, DNASE2, CLEC3A, MRPL51, SPARC, CHLSN, RAMP1, NDUFB11, POLR2C, ARL6IP4, MT-ND3, NAA20, CWC15, STUB1, RPL34, ANP32B, PELO, S100A11, EDIL3, LTAP1
